Paper: PMC5574394
Gene lists read by software from the paper's tables and supplementary files (Rummagene). Names were converted to human gene symbols, whatever the organism studied; row order is not kept.

Column: jmedgenet-2016-104200supp002.docx-1-Table_S2_Homozygous_and_possible_compound_heterozygous_variants_after_filtering_WES_data_of_patient_A-II-1_B-II_2_and_C-II_1_5; jmedgenet-2016-104200supp002.docx-1-Table_S2_Homozygous_and_possible_compound_heterozygous_variants_after_filtering_WES_data_of_patient_A-II-1_B-II_2_and_C-II_1_6
Genes (15): AHI1, ASAP1, ATP1A4, CDCP2, COL11A2, DNAH11, DNAI1, FAM221B, OBSCN, PROZ, TSSC4, TTN, ZNF142, ZNF469, ZNF638
